Paper: PMC8269357
Gene lists read by software from the paper's tables and supplementary files (Rummagene). Names were converted to human gene symbols, whatever the organism studied; row order is not kept.

Column: cancers-13-03165.nxml--From
Caption: were not overexpressed in the HCT116, SW480, SUIT-2, PANC-1, OE33 and KYSE-70 lines, respectively (**Table 5**)  The list of tumor-promotive RBPs whose expressional abnormality and mutation were not detected in cancer cellsUPF3BYBX1YTHDC1ZC3H12DZC3H15ZC3H18ZC3HAV1ZC3HAV1LZFP36L1ZC3H4ZC3H7BZFP36L2ZGPATZNF74ZRANB2ZRSR2
Genes (20): CDK2 CTCF E2F1 HSPA1A HSPD1 KDM2B MYC MYOD1 NANOG RBM22 RPS3 SNRPE SOX2 SOX9 STAT1 STAT3 SUPT6H UPF1 YBX1 ZEB1

Column: cancers-13-03165.nxml--To
Genes (32): BIRC2 CDK2 CTCF E2F1 E2F2 EP300 ESR1 EZH2 HDAC11 HSPA4 HSPA5 JUN KDM2B KLF4 KLF5 MKNK1 MMP2 MYC MYOD1 NANOG NR3C1 RBM22 SNAI1 SNRPE SNRPF SOX2 STAT3 SUPT6H U2AF1 UPF1 YBX1 ZEB1
